Paper: PMC7221091 (part 6 of 7)
Gene lists read by software from the paper's tables and supplementary files (Rummagene). Names were converted to human gene symbols, whatever the organism studied; row order is not kept.

Column: mmc6.xlsx-XChromosome-Unnamed_100
Caption: 1, indicating that primed hPSCs harbor an upregulated active X chromosome (Figure 4A and **Table S5**)  Table S5. RPKM of X-Linked and Autosomal Genes Used for X:A Ratio Analysis, Related to Figure 4
Genes (210): GLUD2 BGN PLXNA3 TCEAL4 HCFC1 GDI1 RBMX PJA1 CCNQ RBM10 PLP1 PLS3 UTP14A THOC2 CHST7 RBMX2 CENPVL3 TCEAL1 FAM3A WDR13 DYNLT3 CCDC22 USP11 CCDC120 PGK1 NSDHL MCTS1 SLITRK2 SOX3 TIMM8A PDHA1 MAGEE1 AMER1 OCRL SAT1 SUV39H1 UBE2A LDOC1 NDUFB11 AGTR2 EFNB1 NXT2 IRS4 FAM199X ARMCX5 MAGED2 ACSL4 BRCC3 MAGT1 CSTF2 MSN FAM50A XIAP KCNE5 TCEAL8 GNG5B IRAK1 HTATSF1 DCAF12L1 MAGEB17 TSR2 TSPYL2 TFE3 TMEM47 ACOT9 RNF113A ERCC6L SSR4 MMGT1 SMIM10L2A LAGE3 FUNDC2 EOLA2 F8A1 BEX2 SPIN4 ARMCX1 PRPS1 SLC25A5 RAB39B ELK1 YIPF6 USP27X COX7B NKRF PGRMC1 ZNF449 FTSJ1 NAP1L2 ZBTB33 AIFM1 GRIPAP1 MOSPD1 HUWE1 HCCS TCEAL9 RPL10 NAA10 GNL3L PDZD11 LAS1L GPC4 SLC35A2 SH3BGRL EMD ZDHHC9 HPRT1 RTL8C HSD17B10 SMS PQBP1 HMGB3 FLNA SMIM10 UBQLN2 SLC7A3 RP2 DKC1 DLG3 GSPT2 ZXDB GPKOW RTL8B C1GALT1C1 ARAF RPL36A NUDT10 VMA21 LPAR4 CETN2 G6PD ARMCX3 SLC6A8 RTL8A SLC10A3 UBL4A RTL5 FHL1 APEX2 PBDC1 ITM2A UPF3B MID1IP1 CUL4B SMARCA1 MAGEH1 RPS6KA3 RBM3 TSPAN6 PORCN BEX4 BCAP31 NKAP PIM2 BEX3 TAF9B NONO PHF6 MORF4L2 ARMCX2 PSMD10 RLIM L1CAM HNRNPH2 ZIC3 TIMM17B ATP6AP1 TIMP1 IDH3G NUDT11 HDAC6 STK26 IGBP1 LAMP2 PRDX4 PDZD4 MAGED1 TMSB15A CRIPTO3 SMIM10L2B ATP6AP2 NDUFA1 EBP FMR1 FOXO4 SNX12 TMSB4X GLA ZMYM3 PABIR2 PRAF2 RPL39 OGT UXT ZNF185 TRO OTUD5 ARMCX6 VBP1 USP51 MPP1 BEX1 GDPD2 MED12 ZNF711 RBBP7 PIGA RAP2C GPRASP2 STEEP1

Column: mmc6.xlsx-XChromosome-Unnamed_102
Caption: 1, indicating that primed hPSCs harbor an upregulated active X chromosome (Figure 4A and **Table S5**)  Table S5. RPKM of X-Linked and Autosomal Genes Used for X:A Ratio Analysis, Related to Figure 4
Genes (207): CENPVL3 AIFM1 RBMX SLC25A5 PSMD10 SMIM10L2B UBQLN2 TMSB15A RBM10 TCEAL1 THOC2 DLG3 IDH3G DYNLT3 SUV39H1 XIAP CHST7 AGTR2 YIPF6 USP27X SMIM10L2A RBBP7 GSPT2 RTL8A BEX2 RBM3 RPL10 NSDHL UTP14A ZIC3 VBP1 NUDT11 BEX1 PRPS1 FAM50A PLP1 RLIM ARMCX3 BEX4 FAM3A L1CAM HDAC6 AMER1 RTL8C NDUFA1 SOX3 TMEM47 TSPAN6 FOXO4 WDR13 GLA STK26 ACSL4 SLC6A8 RAP2C MAGEE1 PIM2 STEEP1 CETN2 GPC4 BEX3 PLP2 SMIM10 EOLA2 TSPYL2 TIMM17B CCDC22 SLC35A2 BGN SLITRK2 HNRNPH2 GPKOW MMGT1 UBE2A C1GALT1C1 MAGEB17 OGT ZNF185 DCAF12L1 NXT2 HTATSF1 RAB39B KCNE5 TIMP1 USP11 IGBP1 CRIPTO3 TCEAL9 FMR1 PGRMC1 EFNB1 NAP1L2 PLS3 EBP NKRF ZNF449 PIGA CSTF2 RBMX2 ELK1 ARMCX1 DKC1 MAP7D3 ZNF711 TFE3 TCEAL8 TMSB4X MORF4L2 PQBP1 GDI1 NDUFB11 MCTS1 TSR2 BRCC3 NUDT10 RTL5 HCFC1 MAGT1 LAMP2 TIMM8A MAGED2 ZMYM3 PRDX4 HCCS RNF113A ATP6AP2 OTUD5 SH3BGRL HSD17B10 MSN RPL36A BCAP31 CCDC120 MOSPD1 PJA1 MID1IP1 SLC10A3 NONO CUL4B ACOT9 PHF6 HMGB3 ITM2A FTSJ1 RPL39 LDOC1 G6PD PBDC1 ARMCX5 TAF9B ATP6AP1 ZDHHC9 ARMCX2 LAS1L MAGED1 TCEAL4 GNL3L ARMCX6 SNX12 SPIN4 APEX2 IRAK1 EMD COX7B SMS TAFAZZIN GNG5B SAT1 PRAF2 FHL1 VMA21 PDHA1 UXT HUWE1 SSR4 FAM199X USP51 ARAF GPRASP2 PORCN LAGE3 PABIR2 FLNA SMARCA1 NAA10 GRIPAP1 UPF3B NKAP PLXNA3 ZXDB ERCC6L GLUD2 MAGEH1 HPRT1 PGK1 PDZD11 SLC7A3 RTL8B MPP1 MED12 UBL4A PDZD4 CCNQ TRO ZBTB33 OCRL FUNDC2

Column: mmc6.xlsx-XChromosome-Unnamed_103
Caption: 1, indicating that primed hPSCs harbor an upregulated active X chromosome (Figure 4A and **Table S5**)  Table S5. RPKM of X-Linked and Autosomal Genes Used for X:A Ratio Analysis, Related to Figure 4
Genes (207): ZMYM3 PJA1 BCAP31 RBBP7 HSD17B10 EMD GPRASP2 VMA21 PBDC1 FAM3A TIMP1 RBMX GNG5B HCFC1 MORF4L2 RTL5 AIFM1 HNRNPH2 HTATSF1 SLITRK2 ARMCX1 SAT1 UTP14A PLP1 SLC10A3 RAB39B SPIN4 EFNB1 TRO HDAC6 NKAP DLG3 UXT MCTS1 SOX3 GLA MAGEB17 ZNF449 GNL3L ARMCX2 UBL4A FOXO4 PORCN FUNDC2 NXT2 CCNQ MAP7D3 FMR1 PABIR2 NAA10 UBQLN2 FHL1 TSPYL2 SNX12 LAMP2 FTSJ1 MAGED1 MPP1 RTL8C IGBP1 FAM50A NUDT10 DYNLT3 RLIM ZXDB CENPVL3 CRIPTO3 GLUD2 USP27X TCEAL1 SH3BGRL CSTF2 RNF113A WDR13 PRPS1 SMIM10L2B SLC6A8 MAGEE1 RPL10 ARMCX3 PGRMC1 ZDHHC9 MED12 PQBP1 RPL39 TMEM47 OCRL PRDX4 PGK1 RBMX2 TAF9B DCAF12L1 PDHA1 TCEAL8 TSR2 SSR4 SLC25A5 ARAF C1GALT1C1 TCEAL4 SMARCA1 NSDHL G6PD USP11 STEEP1 ITM2A MAGED2 TIMM8A OTUD5 ZNF711 TIMM17B AMER1 F8A1 NAP1L2 EBP YIPF6 SMS NONO ZIC3 TMSB4X TFE3 COX7B UBE2A TMSB15A HPRT1 TSPAN6 CETN2 GPKOW CUL4B ERCC6L CHST7 PIM2 CCDC22 SLC7A3 PLS3 L1CAM ATP6AP1 GDI1 VBP1 RBM3 GSPT2 ATP6AP2 PLXNA3 OGT FLNA DKC1 RBM10 KCNE5 ELK1 BEX1 EOLA2 TCEAL9 NDUFA1 IRAK1 HUWE1 UPF3B BEX2 MAGT1 BGN PSMD10 PLP2 NKRF ACOT9 BRCC3 SMIM10 ACSL4 ZBTB33 SLC35A2 PDZD4 NUDT11 FAM199X USP51 STK26 LAS1L MID1IP1 CCDC120 RTL8B PRAF2 RPL36A GPC4 LAGE3 MAGEH1 ARMCX5 HMGB3 ZNF185 RTL8A THOC2 BEX4 APEX2 PHF6 BEX3 SMIM10L2A PDZD11 NDUFB11 AGTR2 ARMCX6 IDH3G LDOC1 GRIPAP1 RAP2C HCCS MOSPD1 PIGA XIAP MSN SUV39H1 MMGT1

Column: mmc6.xlsx-XChromosome-Unnamed_105
Caption: 1, indicating that primed hPSCs harbor an upregulated active X chromosome (Figure 4A and **Table S5**)  Table S5. RPKM of X-Linked and Autosomal Genes Used for X:A Ratio Analysis, Related to Figure 4
Genes (207): PGRMC1 HDAC6 MED12 ARMCX3 MAGED1 AMER1 SNX12 MID1IP1 SH3BGRL SMIM10L2B RTL5 ARMCX6 TSPYL2 SLC7A3 DYNLT3 RBMX SLC35A2 RBM10 NAP1L2 ZIC3 ATP6AP1 PLP1 PJA1 PRDX4 MCTS1 PRAF2 PRPS1 CCDC22 TSPAN6 FOXO4 L1CAM MORF4L2 TIMP1 HNRNPH2 HUWE1 NAA10 SPIN4 FLNA NONO CCNQ UXT MAGEE1 EDA2R IRAK1 PQBP1 SOX3 TMEM47 VCF2 CENPVL3 MMGT1 USP11 SSR4 GLUD2 SLC25A5 NSDHL IGBP1 CRIPTO3 ELK1 TCEAL4 EOLA2 TAFAZZIN SMS UPF3B STK26 UBL4A SMIM10 CUL4B PDZD11 ZNF711 GPC4 RBM3 GRIPAP1 OGT SMARCA1 MTMR1 TCEAL8 VMA21 RLIM COX7B EFNB1 PIGA BGN TRO HPRT1 LAS1L ZNF185 SAT1 GSPT2 ARMCX2 SCML1 NXT2 MBTPS2 PLXNA3 ATP6AP2 NUDT10 CHST7 ARAF APEX2 FAM3A FMR1 RPL10 PABIR2 NUDT11 TCEAL1 NDUFA1 MAGEH1 MAGED2 RAP2C MAGT1 EBP MAP7D3 CETN2 ZNF449 FAM199X BEX4 SLC10A3 GDI1 RTL8A GLA CSTF2 HMGB3 LAGE3 TAF9B RBBP7 MAGEB17 THOC2 OTUD5 DKC1 ARMCX5 TFE3 FAM50A ZNF275 OCRL RNF113A PLS3 MOSPD1 EMD GNL3L GPKOW PBDC1 HCCS PSMD10 RPL39 WDR13 IRS4 TMSB4X LAMP2 ITM2A LDOC1 UTP14A FUNDC2 GNG5B ZMYM3 TMSB15A BRCC3 SPIN2B HCFC1 HTATSF1 SLC6A8 TIMM8A PHF6 RP2 RAB39B ACOT9 XIAP PIM2 NKAP PRPS2 BEX1 YIPF6 AIFM1 TCEAL9 RTL8C RPL36A TIMM17B CCDC160 BEX2 NKRF HSD17B10 STEEP1 ZBTB33 ARMCX1 G6PD ZXDB ACSL4 BEX3 GPRASP2 ZDHHC9 UBQLN2 MSN PDHA1 BCAP31 C1GALT1C1 NDUFB11 TSR2 PGK1 IDH3G USP51 VBP1 RPS6KA3 USP27X ERCC6L UBE2A RTL8B ATRX FTSJ1 RBMX2

Column: mmc6.xlsx-XChromosome-Unnamed_106
Caption: 1, indicating that primed hPSCs harbor an upregulated active X chromosome (Figure 4A and **Table S5**)  Table S5. RPKM of X-Linked and Autosomal Genes Used for X:A Ratio Analysis, Related to Figure 4
Genes (207): YIPF6 ATRX UBL4A GPC4 USP11 PDHA1 MAGT1 MAGEB17 ARMCX1 NUDT11 HCCS PGRMC1 NKAP GRIPAP1 RAB39B RTL8C RAP2C HTATSF1 ARMCX3 SPIN4 MID1IP1 RP2 WDR13 PIGA RPS6KA3 MBTPS2 NDUFB11 TSR2 TMSB4X BEX3 BRCC3 BGN COX7B ACOT9 TCEAL4 EFNB1 MAP7D3 AIFM1 CCNQ MAGEE1 SH3BGRL RNF113A SAT1 CHST7 NXT2 C1GALT1C1 IRS4 TCEAL1 BEX1 SMARCA1 TMEM47 NUDT10 MTMR1 RPL36A PLXNA3 LAS1L MAGEH1 ITM2A ARAF IGBP1 BEX2 FAM199X UTP14A SMIM10L2B UBQLN2 VMA21 UPF3B HDAC6 LDOC1 SSR4 HSD17B10 GNL3L HUWE1 PRAF2 SMS ZNF185 PLP1 FUNDC2 MMGT1 ARMCX2 SLC7A3 EDA2R TIMP1 PDZD11 DKC1 IDH3G PRPS1 SPIN2B SMIM10 GPRASP2 F8A1 FAM3A RTL8A G6PD CCDC160 SNX12 RLIM PRDX4 ZMYM3 NONO ACSL4 GDI1 ARMCX5 RBM10 NDUFA1 XIAP IRAK1 TRO NAA10 SCML1 GLA PRPS2 FTSJ1 TIMM17B NKRF CUL4B AMER1 CETN2 TMSB15A CRIPTO3 PABIR2 PBDC1 ZXDB EMD EOLA2 RPL10 ZNF711 TCEAL8 L1CAM PSMD10 CSTF2 EBP PJA1 MAGED1 MOSPD1 MSN BCAP31 ELK1 RBBP7 RTL8B HNRNPH2 SLC25A5 STEEP1 PQBP1 THOC2 BEX4 MED12 DYNLT3 MAGED2 ATP6AP1 SLC6A8 GLUD2 SLC35A2 TSPYL2 FAM50A ZDHHC9 ZIC3 LAGE3 PIM2 HMGB3 TAF9B UXT STK26 GNG5B TFE3 USP51 GSPT2 ZBTB33 HPRT1 GPKOW CCDC22 UBE2A RPL39 RBMX2 ZNF275 ZNF449 VBP1 ERCC6L TCEAL9 FMR1 RTL5 PGK1 HCFC1 TIMM8A OTUD5 CENPVL3 PHF6 VCF2 ARMCX6 NSDHL USP27X RBMX MORF4L2 SLC10A3 OCRL TSPAN6 OGT ATP6AP2 APEX2 NAP1L2 FOXO4 LAMP2 SOX3 PLS3 FLNA RBM3 MCTS1

Column: mmc6.xlsx-XChromosome-Unnamed_108
Caption: 1, indicating that primed hPSCs harbor an upregulated active X chromosome (Figure 4A and **Table S5**)  Table S5. RPKM of X-Linked and Autosomal Genes Used for X:A Ratio Analysis, Related to Figure 4
Genes (201): HCFC1 CUL4B FMR1 OCRL MOSPD1 THOC2 FAM199X PJA1 MAGEB17 APEX2 TMEM185A USP11 HMGB3 MAGED1 TAFAZZIN RTL5 GNL3L CCNQ RPL39 RPL36A YIPF6 CRIPTO3 HUWE1 ZCCHC12 NXT2 XIAP LAGE3 MAGED2 NAA10 PHF6 UBL4A TIMM8A MED12 SLC10A3 AIFM1 PSMD10 ARMCX3 ZBTB33 SAT1 CHST7 CCDC22 GRIPAP1 PLXNA3 HPRT1 UBQLN2 ZIC3 ATP6AP1 RAB39B SNX12 BRCC3 ARMCX6 LAS1L PLS3 TMSB15A RNF113A PRDX4 ARMCX2 OTUD5 ARMCX5 MORF4L2 C1GALT1C1 EBP USP27X PBDC1 SLC7A3 ELK1 GDI1 MCTS1 SMS MAGEH1 EFNB1 HDAC6 STEEP1 RBM3 RP2 GNG5B PGRMC1 NKAP LAMP2 NUDT11 BCAP31 FUNDC2 NDUFB11 NKRF HSD17B10 NAP1L2 FAM3A UBE2A VBP1 ATP6AP2 RBMX2 DKC1 PRICKLE3 MAGT1 COX7B ZDHHC9 NUDT10 CETN2 SSR4 PGK1 GPKOW ITM2A SMARCA1 TFE3 SUV39H1 BGN SMIM10L2B ACSL4 SOX3 BEX1 MAGEE1 RPL10 PQBP1 ZXDB GPRASP2 TCEAL9 TSPAN6 TSR2 SLC35A2 ARMCX1 PIM2 PABIR2 EMD RTL8A LDOC1 ACOT9 NSDHL ATRX RBMX NDUFA1 HCCS FLNA TAF9B IRS4 GPC4 EDA2R L1CAM ZMYM3 BEX3 TIMP1 PDZD11 OGT BEX4 IGBP1 DYNLT3 RLIM KCND1 PLP2 FTSJ1 RPS6KA3 MSN STK26 AMER1 SLC25A5 GSPT2 RAP2C TMEM47 RBM10 TCEAL1 UXT HNRNPH2 RTL8B G6PD VMA21 TSPYL2 MMGT1 CENPVL3 GLA ZXDA PDHA1 PRPS1 CSTF2 HTATSF1 RTL8C FOXO4 TCEAL4 TIMM17B MID1IP1 TCEAL8 ARAF UTP14A TRO TMSB4X CCDC160 WDR13 FAM50A IRAK1 MAP7D3 IDH3G EOLA2 NONO SPIN4 PABPC5 RBBP7 GLUD2 SLC6A8 ERCC6L UPF3B USP51 ZNF711 BEX2

Column: mmc6.xlsx-XChromosome-Unnamed_109
Caption: 1, indicating that primed hPSCs harbor an upregulated active X chromosome (Figure 4A and **Table S5**)  Table S5. RPKM of X-Linked and Autosomal Genes Used for X:A Ratio Analysis, Related to Figure 4
Genes (201): HUWE1 CETN2 VBP1 ZNF711 GSPT2 RAB39B XIAP AMER1 TCEAL8 TIMP1 FLNA PSMD10 TFE3 SLC10A3 BRCC3 PQBP1 STEEP1 CCDC160 YIPF6 UPF3B TMEM47 GLA UXT HCCS RPS6KA3 UBL4A MED12 SLC35A2 FUNDC2 CRIPTO3 NUDT10 NSDHL UBQLN2 GLUD2 PJA1 MOSPD1 ATP6AP2 ACOT9 NXT2 FAM3A RBMX CUL4B SPIN4 LDOC1 MMGT1 MAGEB17 ARMCX1 RTL8C MAGED1 ARMCX5 HPRT1 FAM50A UBE2A ZCCHC12 NKRF ZBTB33 NONO STK26 KCND1 EDA2R PRPS1 OTUD5 IDH3G HCFC1 GPKOW IGBP1 MSN MAGEH1 NDUFA1 USP11 MAGEE1 PHF6 SMS SLC25A5 BEX3 ACSL4 ARMCX2 UTP14A MORF4L2 PGK1 SNX12 ZIC3 NUDT11 TIMM17B RTL5 ITM2A RTL8A G6PD ATP6AP1 PIM2 PLP2 SMARCA1 ATRX TRO NKAP EMD IRAK1 MAP7D3 GRIPAP1 NAP1L2 RBMX2 TCEAL1 THOC2 EOLA2 GPC4 LAGE3 SOX3 ZXDA SLC6A8 RPL39 USP51 BEX4 HSD17B10 TCEAL9 GPRASP2 FAM199X VMA21 TSPAN6 TAF9B HNRNPH2 MAGED2 RLIM CCNQ PABPC5 FOXO4 APEX2 PABIR2 MCTS1 LAS1L NDUFB11 PLXNA3 AIFM1 EBP RNF113A OCRL PBDC1 CHST7 C1GALT1C1 SUV39H1 SMIM10L2B RBM3 HTATSF1 TCEAL4 SAT1 CENPVL3 ZDHHC9 COX7B RPL36A IRS4 BGN GDI1 TMEM185A PDZD11 WDR13 ARMCX6 SSR4 ELK1 OGT PRICKLE3 RBBP7 TMSB15A DYNLT3 CCDC22 TIMM8A FTSJ1 PGRMC1 RTL8B NAA10 PRDX4 GNG5B RAP2C BEX2 LAMP2 TSPYL2 ARMCX3 MAGT1 DKC1 ERCC6L BCAP31 HMGB3 ARAF RBM10 F8A1 ZMYM3 FMR1 ZXDB CSTF2 TMSB4X L1CAM MID1IP1 PDHA1 RP2 HDAC6 PLS3 SLC7A3 USP27X TSR2 GNL3L BEX1 EFNB1 RPL10

Column: mmc6.xlsx-XChromosome-Unnamed_111; mmc6.xlsx-XChromosome-Unnamed_112
Caption: 1, indicating that primed hPSCs harbor an upregulated active X chromosome (Figure 4A and **Table S5**)  Table S5. RPKM of X-Linked and Autosomal Genes Used for X:A Ratio Analysis, Related to Figure 4
Genes (72): PGRMC1 RBM3 BEX4 PLS3 RNF113A FLNA NDUFA1 FTSJ1 TIMM8A MAGEH1 NONO MAGED2 TMSB4X C1GALT1C1 UXT G6PD VMA21 UBQLN2 ZMYM3 SAT1 GDI1 LAGE3 FAM50A IRAK1 ARMCX3 TIMP1 RPL39 PJA1 HSD17B10 PIM2 HNRNPH2 PQBP1 ARMCX2 PDHA1 ZBTB33 MID1IP1 TCEAL8 EMD TCEAL9 SPIN4 HMGB3 OGT TIMM17B CETN2 UBL4A HTATSF1 SSR4 HCFC1 RLIM BEX3 RBMX RPL10 SLC6A8 PLP2 PRDX4 HUWE1 TSPYL2 PDZD11 RTL8C ZXDB LDOC1 ATP6AP1 MORF4L2 NDUFB11 COX7B MAGEB2 SLC25A5 DKC1 IDH3G FMR1 PSMD10 SMIM10L2A

Column: mmc6.xlsx-XChromosome-Unnamed_114; mmc6.xlsx-XChromosome-Unnamed_115
Caption: 1, indicating that primed hPSCs harbor an upregulated active X chromosome (Figure 4A and **Table S5**)  Table S5. RPKM of X-Linked and Autosomal Genes Used for X:A Ratio Analysis, Related to Figure 4
Genes (97): FMR1 NONO RBMX MID1IP1 COX7B LDOC1 ARAF TMSB4X MAGT1 ARMCX3 RAP2C RLIM NDUFA1 HNRNPH2 SSR4 MORF4L2 SLC6A8 TIMM8A ATP6AP2 C1GALT1C1 EFNB1 DKC1 MAGED2 EMD SLC25A5 BCAP31 HCFC1 ATP6AP1 LAGE3 TCEAL8 RPL39 ZXDB PGRMC1 ZBTB33 RBBP7 TFE3 PIM2 TCEAL9 DNASE1L1 UBL4A MAGEB2 MMGT1 FAM50A SLC10A3 CETN2 UBQLN2 SAT1 MAGEH1 ZMYM3 NDUFB11 EBP UXT SMIM10L2A RTL8A PLS3 RTL8C TSR2 PDZD11 HUWE1 PQBP1 PSMD10 PJA1 PBDC1 OGT TCEAL1 RBM3 HMGB3 GNL3L HSD17B10 ARMCX6 SLC35A2 BEX4 GLA RPL10 PDHA1 RNF113A IDH3G ARMCX1 ARMCX2 PRDX4 G6PD HTATSF1 EGFL6 RTL8B TIMM17B VMA21 SPIN4 BEX3 TSPYL2 PLP2 FLNA TAF9B GNG5B TIMP1 TRO IRAK1 GDI1

Column: mmc6.xlsx-XChromosome-Sahakyan_et_al_2017
Caption: 1, indicating that primed hPSCs harbor an upregulated active X chromosome (Figure 4A and **Table S5**)  Table S5. RPKM of X-Linked and Autosomal Genes Used for X:A Ratio Analysis, Related to Figure 4
Genes (161): NUDT10 TFE3 RPL10 SLC7A3 SMS PBDC1 OGT RBM3 TCEAL1 RTL8A UBE2A TMSB15A SLC6A8 GLA CETN2 IRS4 HSD17B10 GPKOW IDH3G COX7B PGRMC1 EMD C1GALT1C1 TSR2 TIMM8A ZMYM3 HCCS HNRNPH2 RTL8C SLC10A3 RPL39 STK26 NDUFB11 SOX3 ZBTB33 ERCC6L MED12 BGN PSMD10 RTL8B TCEAL4 PJA1 TIMM17B PHF6 CRIPTO3 GDI1 MMGT1 ARMCX1 ELK1 BEX1 GRIPAP1 RBM10 GDPD2 UBQLN2 TAF9B FMR1 BCAP31 LAGE3 ARMCX3 PNMA3 PLS3 FOXO4 MSN LAS1L PIM2 FTSJ1 RNF113A RBBP7 PDHA1 MAGEE1 NDUFA1 PLP2 GRPR RBMX2 BEX2 FAM199X ARMCX6 ARMCX5 BEX5 PDZD11 TAFAZZIN USP11 SNX12 POU3F4 USP27X VBP1 HMGB3 SPIN4 TRO ZIC3 PQBP1 HCFC1 NXT2 UBL4A GSPT2 ZNF711 SMIM10L2A PRDX4 TSPAN6 BEX4 MAGED1 SLC38A5 TCEAL9 LAMP2 FAM3A PDZD4 GPC4 NONO NAP1L2 ATP6AP1 AMER1 DLG3 IRAK1 SMARCA1 EBP USP51 ARMCX2 NAA10 MORF4L2 PLP1 PRPS1 LDOC1 TCEAL8 MAGEB17 ITM2A VMA21 TCEAL5 GPRASP2 HUWE1 RLIM ARAF CUL4B UXT G6PD FAM50A RAP2C AIFM1 UTP14A SAT1 ZXDB NUDT11 TCEAL7 HTATSF1 TMEM47 ATP6AP2 RAB39B PGK1 SSR4 DKC1 YIPF6 TIMP1 RBMX APEX2 MAGED2 CSTF2 MID1IP1 FLNA MAGEH1 TSPYL2 SLC35A2 PABIR2

Column: mmc6.xlsx-XChromosome-Unnamed_118
Caption: 1, indicating that primed hPSCs harbor an upregulated active X chromosome (Figure 4A and **Table S5**)  Table S5. RPKM of X-Linked and Autosomal Genes Used for X:A Ratio Analysis, Related to Figure 4
Genes (160): CRIPTO3 NONO HCFC1 SLC38A5 LAMP2 EBP NDUFA1 ARAF NXT2 MAGED2 GDI1 ZNF711 LAS1L FOXO4 STK26 PHF6 TCEAL1 PDHA1 RBMX TMSB15A BGN UBQLN2 CSTF2 TSPYL2 TFE3 NDUFB11 TIMP1 TCEAL8 HTATSF1 PJA1 ARMCX2 PRDX4 POU3F4 PBDC1 DLG3 TIMM17B ARMCX6 DKC1 RAB39B BEX5 AMER1 IDH3G SMARCA1 SOX3 GRPR UBL4A RLIM TCEAL9 PGK1 UBE2A SAT1 PQBP1 ARMCX1 LDOC1 COX7B PNMA3 NAA10 MORF4L2 C1GALT1C1 ARMCX5 GPRASP2 TRO HMGB3 PABIR2 RTL8B OGT ERCC6L RBM10 SPIN4 SSR4 PLP1 PDZD11 CETN2 MSN EMD HNRNPH2 TCEAL7 RTL8A PRPS1 FTSJ1 RBMX2 PIM2 GSPT2 ELK1 NAP1L2 BEX1 VBP1 PGRMC1 PLP2 SNX12 GPKOW NUDT11 TMEM47 YIPF6 USP11 ZBTB33 BEX2 UXT BEX4 ATP6AP2 FAM199X HCCS SLC6A8 ARMCX3 SLC10A3 APEX2 PSMD10 RBBP7 MID1IP1 AIFM1 TSR2 TSPAN6 TCEAL5 MAGEB17 IRS4 CUL4B BCAP31 MAGED1 MAGEH1 ITM2A G6PD FLNA RTL8C IRAK1 TIMM8A RBM3 PLS3 TAF9B RPL39 HUWE1 GDPD2 MMGT1 SLC7A3 MAGEE1 ZMYM3 SLC35A2 TCEAL4 NUDT10 LAGE3 PDZD4 ZIC3 SMIM10L2A ATP6AP1 VMA21 HSD17B10 ZXDB FMR1 FAM3A FAM50A GLA RPL10 SMS MED12 USP27X USP51 RAP2C GPC4 UTP14A GRIPAP1 RNF113A

Column: mmc6.xlsx-XChromosome-Unnamed_120; mmc6.xlsx-XChromosome-Unnamed_121
Caption: 1, indicating that primed hPSCs harbor an upregulated active X chromosome (Figure 4A and **Table S5**)  Table S5. RPKM of X-Linked and Autosomal Genes Used for X:A Ratio Analysis, Related to Figure 4
Genes (140): UBE2A TCEAL1 USP51 COX7B RBBP7 CUL4B APEX2 LDOC1 HCCS FAM50A RTL8C TIMP1 FAM3A ARMCX5 FOXO4 MID1IP1 ITM2A HMGB3 ZIC3 BEX4 GDPD2 RNF113A TSPAN6 SMIM10L2A PDZD11 LAS1L SLC10A3 SMARCA1 ZBTB33 TCEAL4 TCEAL9 SLC6A8 MAGEB17 TMEM47 TFE3 GPKOW RBMX ARMCX6 HSD17B10 SLC7A3 PLP1 SLC38A5 BCAP31 ATP6AP1 EMD VBP1 PDHA1 PQBP1 RBM3 USP27X PBDC1 TRO PIM2 CETN2 SOX3 ERCC6L OGT RPL10 GPRASP2 PNMA3 SAT1 GLA NUDT11 SPIN4 DKC1 MAGEH1 TMSB15A NXT2 TIMM17B MMGT1 LAGE3 ARMCX2 UBQLN2 SOWAHD VMA21 RAP2C HTATSF1 NONO CRIPTO3 SNX12 PRDX4 TIMM8A USP11 SLC35A2 BGN NAA10 FAM199X TSR2 ARMCX1 BEX5 RTL8A NUDT10 UBL4A YIPF6 ARMCX3 GRIPAP1 PSMD10 UTP14A G6PD ATP6AP2 ZMYM3 EBP SMS HNRNPH2 TCEAL7 DLG3 UXT FTSJ1 GPC4 TSPYL2 ZXDB CSTF2 SSR4 C1GALT1C1 PLS3 NDUFA1 PHF6 NAP1L2 PJA1 RAB39B NDUFB11 PGRMC1 BEX1 RBMX2 MORF4L2 STK26 FLNA IRS4 BEX2 MAGED2 PRPS1 RPL39 IDH3G GSPT2 MCTS1 TCEAL5 IRAK1 GDI1 PGK1 TAF9B

Column: mmc6.xlsx-XChromosome-Unnamed_123; mmc6.xlsx-XChromosome-Unnamed_124
Caption: 1, indicating that primed hPSCs harbor an upregulated active X chromosome (Figure 4A and **Table S5**)  Table S5. RPKM of X-Linked and Autosomal Genes Used for X:A Ratio Analysis, Related to Figure 4
Genes (177): SMIM10 RBBP7 PABIR2 HNRNPH2 EOLA2 ARMCX5 FAM50A SAT1 MORF4L2 TCEAL7 XIAP HCFC1 VBP1 DDX53 ATP6AP1 PJA1 APEX2 YIPF6 DYNLT3 OGT NKAP USP51 FLNA GSPT2 NONO PLXNA3 GNL3L MOSPD1 SLC7A3 TSR2 RPL39 TSPYL2 DKC1 EFNB1 RNF113A BCAP31 CAPN6 RAP2C DLG3 NKRF LAMP2 RTL8B RTL8C NUDT11 CETN2 UTP14A NAA10 RTL8A G6PD RPS6KA3 LDOC1 MAGEE1 SLITRK2 TCEAL4 SLC35A2 RPL36A STK26 PHKA1 EBP AGTR2 ZMYM3 OCRL GRIPAP1 C1GALT1C1 HUWE1 MSN MID1IP1 ZXDB TMSB4X PDHA1 ARMCX2 PRDX4 IRAK1 RBMX2 PLP2 COX7B ARMCX6 RTL5 ARMCX3 RP2 TCEAL8 UBQLN2 GDI1 MMGT1 SMS SMARCA1 UXT ZBTB33 TSPAN6 ARMCX1 SSR4 HTATSF1 PLS3 ATP6AP2 PHF6 PSMD10 FOXO4 PBDC1 FTSJ1 PGRMC1 TAF9B HSD17B10 FUNDC2 SLC6A8 THOC2 USP11 GLA BEX4 TCEAL1 TFE3 MAGT1 MCTS1 MAGEH1 MED12 WDR13 EMD WDR45 PGK1 NXT2 RBM3 GPKOW SNX12 MAGED1 RPL10 UBL4A FMR1 HMGB3 BGN ELK1 PRAF2 AIFM1 ARAF XAGE2 RBMX MAGEB2 PDZD11 ZDHHC9 OTUD5 FAM199X BEX2 TIMM17B CUL4B L1CAM RLIM IGBP1 TIMP1 ELF4 USP27X LAGE3 PIM2 PRPS1 MOSPD2 SPIN4 FAM3A TRO MAGED2 HDAC6 PAGE4 NDUFB11 ZNF449 PQBP1 BEX1 IDH3G SMIM10L2A ITM2A SLC10A3 CSTF2 AMOT PIGA TIMM8A NDUFA1 VMA21 GDPD2 RBM10 LAS1L UBE2A HCCS

Column: mmc6.xlsx-XChromosome-Unnamed_126
Caption: 1, indicating that primed hPSCs harbor an upregulated active X chromosome (Figure 4A and **Table S5**)  Table S5. RPKM of X-Linked and Autosomal Genes Used for X:A Ratio Analysis, Related to Figure 4
Genes (179): TIMM17B PIM2 PLS3 TFE3 CRIPTO3 CCDC22 ARAF GNL3L SSR4 PDHA1 WDR13 UXT BEX1 FLNA FOXO4 TCEAL7 HCCS FMR1 NKAP PGRMC1 ZXDB MMGT1 NXT2 SCML1 PGK1 RBM10 ZDHHC9 BCAP31 C1GALT1C1 MCTS1 XIAP EOLA2 RTL8C RTL8A ARMCX5 FAM50A RAP2C FTSJ1 BRWD3 AIFM1 IDH3G IGBP1 ZIC3 RBMX BEX4 TMSB4X EFNB1 MAGEH1 PLP1 RTL8B SLC10A3 LAMP2 PRPS2 PRAF2 PRDX4 ATP6AP2 ARMCX1 NUDT11 RPL36A HTATSF1 PJA1 FAM3A MOSPD1 HUWE1 DKC1 TIMP1 DYNLT3 ELK1 GRIPAP1 THOC2 RNF113A DDX53 TIMM8A SMIM10L2B MORF4L2 UBL4A GPRASP2 TSPYL2 NAP1L2 GLA APEX2 AMER1 MID1IP1 PLXNA3 IRAK1 ZNF449 SAT1 CSTF2 MAGED1 LDOC1 PHKA1 STK26 CETN2 LAS1L MAGED2 PABIR2 GDPD2 HAPSTR2 VBP1 VMA21 SPIN4 NKRF MAGEB2 BGN PQBP1 L1CAM NDUFA1 ERCC6L ARMCX2 RBM3 SLC6A8 SLITRK2 YIPF6 SLC35A2 UTP14A ATP6AP1 EMD TCEAL1 PHF6 PRPS1 PBDC1 RBBP7 ARMCX6 MAGT1 NDUFB11 HMGB3 TCEAL4 HDAC6 PDZD11 USP27X CUL4B FAM199X SMIM10 ZMYM3 RPL39 MAGEE1 TCEAL8 DLG3 TRO USP11 TSR2 OTUD5 USP51 G6PD OGT ZBTB33 SNX12 PORCN UBE2A UBQLN2 RBMX2 TSPAN6 EBP ARMCX3 GPKOW PSMD10 RPL10 NONO PIGA SMIM10L2A COX7B FUNDC2 HSD17B10 HCFC1 MED12 HNRNPH2 BEX2 TAFAZZIN GDI1 LUZP4 LAGE3 NAA10 OCRL TAF9B SLC7A3 ITM2A GSPT2 MSN RLIM

Column: mmc6.xlsx-XChromosome-Unnamed_127
Caption: 1, indicating that primed hPSCs harbor an upregulated active X chromosome (Figure 4A and **Table S5**)  Table S5. RPKM of X-Linked and Autosomal Genes Used for X:A Ratio Analysis, Related to Figure 4
Genes (177): ZXDB RBMX2 SPIN4 FAM3A CRIPTO3 ARMCX6 HCFC1 MORF4L2 LAMP2 PHKA1 OGT SLC7A3 PLP1 SCML1 BEX1 ARMCX5 PABIR2 DDX53 MID1IP1 GNL3L FOXO4 COX7B RTL8B USP27X TMSB4X NUDT11 TCEAL1 LUZP4 CSTF2 DYNLT3 L1CAM TIMM17B ZMYM3 HSD17B10 PQBP1 SAT1 RPL39 PHF6 PDZD11 MAGEH1 CETN2 ARMCX1 TCEAL4 TAF9B LAS1L SLC6A8 GDI1 VMA21 C1GALT1C1 SLC10A3 PSMD10 UBL4A PDHA1 MSN MAGT1 STK26 G6PD AMER1 WDR13 FLNA NDUFA1 LAGE3 MMGT1 NONO RAP2C NXT2 RTL8A RLIM GRIPAP1 OCRL GPRASP2 IDH3G FAM199X PORCN PBDC1 USP11 TCEAL8 LDOC1 ATP6AP2 EBP SLC35A2 SSR4 FUNDC2 YIPF6 PIGA MAGED1 ATP6AP1 CUL4B NKRF TSR2 BEX2 ARMCX2 NAA10 HUWE1 HDAC6 UTP14A GDPD2 MCTS1 FAM50A ZIC3 RNF113A ELK1 FTSJ1 BCAP31 PRAF2 TSPYL2 RTL8C TCEAL7 ZBTB33 RBM3 UBQLN2 NKAP EFNB1 SLITRK2 OTUD5 SMIM10 PIM2 BGN RBBP7 TIMM8A HCCS SMIM10L2B VBP1 EMD AIFM1 NDUFB11 APEX2 EOLA2 TRO CCDC22 MAGEB2 FMR1 NAP1L2 ARAF TIMP1 TFE3 PLXNA3 GLA RBMX UBE2A PRPS1 PJA1 BRWD3 IRAK1 SNX12 MOSPD1 SMIM10L2A GPKOW HNRNPH2 MAGED2 THOC2 ARMCX3 USP51 ERCC6L PLS3 PRPS2 DLG3 RBM10 ZDHHC9 MAGEE1 PGRMC1 HMGB3 BEX4 DKC1 HTATSF1 ITM2A ZNF449 TSPAN6 XIAP PRDX4 RPL36A MED12 PGK1 RPL10 GSPT2 UXT IGBP1

Column: mmc6.xlsx-XChromosome-Unnamed_132
Caption: 1, indicating that primed hPSCs harbor an upregulated active X chromosome (Figure 4A and **Table S5**)  Table S5. RPKM of X-Linked and Autosomal Genes Used for X:A Ratio Analysis, Related to Figure 4
Genes (149): UBE2A NUDT11 C1GALT1C1 PJA1 PLS3 PGRMC1 RPL39 FAM50A HCCS UBQLN2 BEX4 ARAF GDPD2 SLC10A3 TIMP1 ZXDB PQBP1 ITM2A CSTF2 TSPYL2 MORF4L2 HTATSF1 RBBP7 SAT1 TSR2 RNF113A HMGB3 TCEAL4 SNX12 GSPT2 ARMCX3 IDH3G IRAK1 AIFM1 IGBP1 RPL10 MCTS1 CCNQ HNRNPH2 DYNLT3 EMD NSDHL MOSPD1 PHKA1 FAM3A RAP2C VBP1 RBMX2 DKC1 SLC7A3 FAM199X RBMX RBM3 UXT EBP DDX53 YIPF6 CRIPTO3 OTUD5 BEX3 PDHA1 TSPAN6 GPKOW RTL8B SLC6A8 PDZD11 MAGEH1 MAGED2 USP27X TIMM8A SSR4 GDI1 BGN NXT2 NDUFA1 BEX2 LAS1L PRPS2 PIGA PBDC1 COX7B STEEP1 ARMCX5 MMGT1 RTL8C USP11 PRDX4 RPL36A G6PD CUL4B TCEAL8 LAMP2 FTSJ1 HAPSTR2 TMSB4X FUNDC2 GLA PIM2 TFE3 LAGE3 BEX1 NAA10 SMIM10L2A PPP1R2C ZNF449 RLIM NAP1L2 SLC35A2 NONO APEX2 LDOC1 LUZP4 ATP6AP2 ERCC6L MAGT1 NDUFB11 RTL8A TRO UTP14A PRPS1 MAGEB2 CETN2 BCAP31 HUWE1 ZMYM3 ARMCX2 ELK1 SPIN4 HSD17B10 ZBTB33 DLG3 TAF9B ARMCX1 GPRASP2 GABRQ TIMM17B BRWD3 TCEAL9 PGK1 USP51 OGT EOLA2 FLNA UBL4A PSMD10 MID1IP1 ZDHHC9 VMA21 ATP6AP1

Column: mmc6.xlsx-XChromosome-Unnamed_133
Caption: 1, indicating that primed hPSCs harbor an upregulated active X chromosome (Figure 4A and **Table S5**)  Table S5. RPKM of X-Linked and Autosomal Genes Used for X:A Ratio Analysis, Related to Figure 4
Genes (148): LUZP4 TSR2 AIFM1 PHKA1 BEX2 TCEAL4 DLG3 PRPS1 BEX1 SAT1 NAP1L2 TAF9B DKC1 PDZD11 PJA1 HTATSF1 RNF113A FAM199X TIMM17B NAA10 LAMP2 LAGE3 GLA USP51 EOLA2 CETN2 PLS3 TSPAN6 TRO MID1IP1 APEX2 IDH3G MAGED2 PGRMC1 RPL39 GPKOW USP27X HMGB3 BEX3 SLC6A8 EMD HSD17B10 FAM50A BCAP31 SLC10A3 NUDT11 ATP6AP1 PBDC1 PQBP1 HUWE1 ITM2A RBMX FAM3A FLNA PSMD10 SMIM10L2A C1GALT1C1 ZMYM3 TFE3 RBBP7 ZXDB DDX53 VMA21 PDHA1 MAGEB2 TMSB4X UXT FUNDC2 USP11 SNX12 TCEAL8 RBMX2 GDPD2 HNRNPH2 CSTF2 IRAK1 ELK1 SSR4 NSDHL GSPT2 RTL8C ARMCX3 PRPS2 BGN DYNLT3 G6PD ZBTB33 PPP1R2C SPIN4 RBM3 BRWD3 RTL8A TSPYL2 OGT TIMM8A ZNF449 RTL8B GABRQ ARMCX2 PIM2 MAGT1 PRDX4 ARAF CCNQ COX7B RLIM VBP1 NONO HCCS MOSPD1 TIMP1 GDI1 UBE2A SLC35A2 IGBP1 LDOC1 STEEP1 ERCC6L ARMCX1 MCTS1 UBL4A ZDHHC9 MMGT1 PGK1 ATP6AP2 CUL4B OTUD5 UBQLN2 RPL10 MORF4L2 FTSJ1 CRIPTO3 MAGEH1 EBP ARMCX5 RAP2C BEX4 GPRASP2 RPL36A NXT2 SLC7A3 TCEAL9 NDUFA1 PIGA NDUFB11 LAS1L YIPF6 UTP14A

Column: mmc6.xlsx-XChromosome-Unnamed_135; mmc6.xlsx-XChromosome-Unnamed_136
Caption: 1, indicating that primed hPSCs harbor an upregulated active X chromosome (Figure 4A and **Table S5**)  Table S5. RPKM of X-Linked and Autosomal Genes Used for X:A Ratio Analysis, Related to Figure 4
Genes (140): RTL8A ARMCX5 IRAK1 FTSJ1 RAP2C HTATSF1 DLG3 PSMD10 APEX2 RNF113A PLS3 FAM199X TSR2 USP11 TRO LAMP2 VMA21 MAGEB2 ARMCX3 XIAP G6PD HCFC1 RPL39 TCEAL9 PDZD11 TCEAL8 BEX4 SMIM10L2A TIMP1 HSD17B10 PRPS1 PDHA1 NONO PORCN CETN2 EMD BCAP31 CSTF2 MOSPD1 SLC6A8 GRIPAP1 RTL8C RBMX2 BEX2 GDI1 ARAF GDPD2 FAM3A PHKA1 NDUFA1 ZBTB33 PLXNA3 PIM2 TIMM17B ELK1 HUWE1 ATP6AP1 DDX53 MID1IP1 RPL10 LAGE3 LDOC1 MMGT1 DKC1 RBMX ZXDB ZDHHC9 SLC35A2 PABIR2 MAGEH1 FMR1 THOC2 MORF4L2 SSR4 TSPYL2 RLIM ITM2A IDH3G PBDC1 CUL4B NSDHL UTP14A ZMYM3 PGRMC1 PRDX4 NDUFB11 LAS1L SSX3 TFE3 FOXO4 BRWD3 GSPT2 SLC7A3 CCNQ HDAC6 SLC10A3 UXT SNX12 NXT2 HMGB3 NAA10 C1GALT1C1 BGN HNRNPH2 ARMCX1 ATP6AP2 COX7B PGK1 GLUD2 FAM50A UBE2A TMSB4X PJA1 UBQLN2 MCTS1 MAGED2 OTUD5 PQBP1 HCCS TIMM8A ARMCX2 EBP VBP1 RPL36A PIGA FLNA NAP1L2 AGTR2 SAT1 PNMA5 TSPAN6 GPKOW USP27X RTL8B UBL4A SPIN4 GLA RBBP7 BEX3 OGT

Column: mmc6.xlsx-XChromosome-Unnamed_138
Caption: 1, indicating that primed hPSCs harbor an upregulated active X chromosome (Figure 4A and **Table S5**)  Table S5. RPKM of X-Linked and Autosomal Genes Used for X:A Ratio Analysis, Related to Figure 4
Genes (142): PGRMC1 PRPS2 RLIM UTP14A IRAK1 VCX2 SLC10A3 SMIM10 G6PD FLNA BEX2 CRIPTO3 TIMP1 LAS1L MOSPD1 ARMCX5 XIAP MAGED2 RPL10 PPP1R2C NSDHL NXT2 PIM2 PHKA1 RPL39 BCAP31 PSMD10 RTL8A ATP6AP1 ZXDB CCNQ VMA21 BEX3 ARMCX3 HSD17B10 RBMX2 CUL4B TRO TIMM17B LAMP2 IGBP1 DDX53 PIGA PRPS1 STEEP1 NDUFA1 FAM133A FTSJ1 FUNDC2 RBBP7 EBP NKAP LAGE3 RPL36A PLS3 NAA10 TSPAN6 HAPSTR2 TMSB4X TAF9B PDZD11 HUWE1 YIPF6 UBQLN2 THOC2 MAGEB2 PNMA5 MORF4L2 CSTF2 GPKOW ELK1 LUZP4 PQBP1 USP27X GLA ATP6AP2 PRDX4 HCCS TSPYL2 BEX4 RAP2C VBP1 GDI1 FAM3A HTATSF1 C1GALT1C1 UBL4A OGT NONO PJA1 APEX2 DKC1 SMIM10L2A IDH3G RTL8B OTUD5 EMD MAGT1 TSR2 ARMCX2 DLG3 AIFM1 FAM199X ZMYM3 SAT1 RTL8C ARAF PBDC1 RNF113A GSPT2 TCEAL9 ZDHHC9 COX7B SPIN4 UXT MID1IP1 NDUFB11 HMGB3 RBMX PGK1 LDOC1 BGN RBM3 UBE2A ARMCX1 PDHA1 MCTS1 ITM2A TIMM8A ZNF449 SNX12 CETN2 HNRNPH2 SLC35A2 TCEAL4 SLC6A8 ZBTB33 BRWD3 SSR4 FAM50A MMGT1 TCEAL8
